Gene lists read by software from the paper's tables and supplementary files (Rummagene). Names were converted to human gene symbols, whatever the organism studied; row order is not kept.

Genes (10): FZD1 FZD10 FZD2 FZD3 FZD4 FZD5 FZD6 FZD7 FZD8 FZD9
Column: pone.0025450.s006.docx-0-Frizzled_protein_family
Caption: and WNT target genes are listed in the supporting information tables (table S1, S2, **S3**)  Primers used for determination of FZD receptors by qRT-PCR analysis. (DOCX)  Click here for additional data file

Genes (8): B2M DKK1 LRP5 LRP6 MMP2 SERPINE1 VEGFA YWHAZ
Column: pone.0025450.s007.docx-0-LRP-coreceptors_and_WNT-target_genes
Caption: WNT target genes are listed in the supporting information tables (table S1, S2, S3, **S4**)  Primers used for determination of LRP-coreceptors, WNT target genes and housekeeping genes by qRT-PCR analysis. (DOCX)  Click here for additional data file

Paper: PMC3184127
